Paper: PMC9339297
Source: Rummagene, which extracts columns of genes from supplementary tables. Genes are given as human symbols even where the study used another organism, and not in the table's order.

Column: jkac138_table_s2.xlsx-all-Gene_Symbol
Caption: the present study. Accessions for wolverine genes annotated in this manner are provided in **Supplementary Table 2**  Click here for additional data file
Genes (893): IL12A, CADM1, MAP2K2, ST6GALNAC2, HSPA5, LAMA2, CPB2, UNC50, IL6ST, DEFB131A, TNFRSF13B, CDK16, CEACAM5, SLC10A6, DNAJB5, TNFSF18, RGL1, SYT2, TLL2, SYN1, COL17A1, IL6R, FNTA, PLA2G2F, PIAS3, TMEM82, MIF4GD, ZNF444, SLC10A3, STK33, TRAF5, DAXX, OLIG2, IL17D, DYRK1A, MAPK12, DLG2, MECP2, MAP3K3, DEFB125, FIZ1, ECM1, RAD51, CXCL11, MAP4K5, PLEKHN1, GAD2, IRF9, CCR3, CCL5, TXN2, MAP4K1, CRHBP, EDNRB, CHRNB1, IMMP2L, FEZF1, STAT5B, DEFB127, CHMP4C, ZDHHC21, MTURN, GKAP1, NCR1, IGSF8, CLEC1A, MT-CO3, PDCD2L, GSK3A, LRIG1, CD96, DEFB108B, TRAF6, DSN1, CCR5, MAP3K9, TNFRSF25, MBD5, CNTNAP2, DEFB1, CRHR2, NOS1, MAP4K4, CORIN, COL4A6, GPR39, CCL27, EGFL8, PTGER1, NFKB2, SRSF3, CDC42BPG, PAWR, DEFB116, MLANA, AK9, TLR8, CXCL8, KCNJ18, KCNMB2, PPP6R1, FBXO11, TNF, TNFSF13B, TREM2, CCDC62, IL17RB, CXCL12, ADORA1, TNFRSF8, TMPRSS13, SLC35A3, MT-ND2, POU2AF1, HAUS4, IL10, LDB2, FCER2, P4HTM, MAPK6, PRR36, ARSB, COX6B2, MAPKAPK3, AP3M1, GALP, MGP, NLRC5, DEFB124, ROBO2, MAP2K6, TH, MT-ND1, MMP7, TNFRSF18, TNFSF12-TNFSF13, ACE2, HDAC4, PNOC, IL17A, BCL7B, SLIT2, IFNL1, AVPR1B, DHX58, LYN, IFNK, IFNA2, MT-CYB, MAP2K4, HAUS7, PDSS1, CCDC106, STAT2, DEFB103A, IKBKE, CCL21, NF1, HACD4, BOK, TMPRSS5, TLR3, MFSD1, ZNF784, MFHAS1, LANCL3, NOD2, ALKBH6, CLEC4G, INTS3, CCR6, OAZ3, IFNA6, NAT14, SARNP, CPSF7, THEM6, LRIG3, ATP9B, DRD4, METTL2A, NOS3, ALG9, SLC10A4, HCLS1, GFRA3, MAPK13, ACE, WDSUB1, BTLA, EDA2R, TMPRSS11D, TRAF2, ST14, IL17REL, CCDC24, LTB, FAT3, MME, COL16A1, NOD1, CXCR4, MAP3K11, FAM3A, TNFRSF13C, RPS6KB2, AVP, MT-CO2, KIAA1614, RPS6KA1, ZNF580, CXCR1, MAPK9, DEFB130A, ERLIN1, CXCL9, COL4A1, IL18R1, DEFB105A, COLEC11, LRIG2, OPTN, STIP1, MAPKBP1, EN2, IRF2, IFNAR2, TNFRSF1A, MT-ATP8, TRPS1, RPS6KB1, MAP3K14, OXTR, TMPRSS9, IL2RA, PPP1R12C, TBKBP1, SLC6A3, CCL18, IRAK3, IL22RA1, NDUFA12, TNFRSF11A, MAPK1, AMHR2, PAK4, CD27, STAT6, ZNF512B, GP6, IRF3, OSR2, RPP30, NRIP3, CAMKMT, FASN, MAP3K15, CCL4, SNAP25, SLC10A1, ZC3H18, SRC, JAK1, AKT2, RNF157, TXNDC12, ATF2, ESR1, VPS4B, IL13RA1, EDEM2, RECQL4, NLRP8, NRP1, TNFRSF17, BRSK1, TRPC7, UBXN6, CCR7, CRHR1, SLC7A9, BRS3, TLR7, LBP, TMEM255B, ALDH5A1, NFKB1, ENKD1, TMPRSS12, AGO2, MAP3K5, TMPRSS2, SBK2, IL17RE, ZFAND4, TNNI3, TAOK3, CCDC17, CXCL13, BMP2, LTBR, MAPK7, MAPK8, NLRP6, BDNF, CAMP, CCR4, SYT5, GYS1, MT-ND4, PSEN2, ZNF524, RIT1, CSF2RB, SCAF1, CRYZL1, IL12RB1, WASF3, RPL4, HAS3, CCDC183, ZBP1, SPOP, HPN, ATP2C2, IL22RA2, BSG, AKAP5, GCGR, GPR22, WASHC3, MAPKAPK2, BMPR1A, SNX16, FADD, GRN, TBK1, MYMK, CCR1, IFNA5, CDIPT, ELK4, IRF2BP2, CCR9, IL12RB2, TMPRSS11A, IL12B, MAP2K3, COL4A3, IRF6, MAP3K6, MYRFL, SLC10A2, TYK2, DMD, CXCR5, ESR2, SERPINI1, HSPBP1, LRRC52, EXO1, PSPN, TLR2, JAK2, IRAK2, NR4A2, TNFSF8, ARID1B, RPS6KA4, TAB1, CCL3, DEFB123, CKMT2, GART, PXMP4, DNAAF3, IL1R1, ANPEP, RPL28, DDX41, JAKMIP1, MAF1, CLN6, KYAT1, IFNE, IFNA8, B4GALT5, DEFB134, CLDN6, MAPKAP1, CD209, WSB2, ADGRG3, TM4SF19, MAP3K4, OLR1, DLGAP1, IRF2BP1, NR5A1, TMPRSS11F, OTUB2, TNFSF15, KRT75, ZNF579, TMPRSS7, IKBKB, IRAK1BP1, RNF44, TNNT1, CX3CL1, PPP1R1B, TPH2, NIT1, IFNL2, DEFB112, SLC6A4, KLHL9, EEF1AKMT3, IL15, TFAP2B, RPS6KA5, DIRAS1, ZDHHC12, CXCL16, SORCS1, SIN3B, CCL19, EXT1, MAP3K2, CRLS1, POLR2G, PRKD2, BCL2L1, LTA, APBB3, AVPR1A, ATP5F1B, ZNF410, DCDC2B, C19orf47, UNC93B1, DPP6, CHMP2B, IL2RB, NLRX1, CNNM3, TRAF1, PYROXD2, TNFSF11, TAB3, APOH, MAVS, NRBP2, SRSF7, EHMT1, CLEC4D, ADH1C, GARIN5B, GPC5, PEG10, TRNAU1AP, IFNG, IFNA1, TM9SF3, MT-ND4L, NLRP1, CX3CR1, MT-ND6, COL9A2, POGLUT3, SLC7A6, EIF3G, RIGI, EXOC4, TNFRSF1B, MAP3K1, IRF8, ZNF865, MTA3, CLEC1B, RPS6KC1, GRIA2, BCL7A, DHX36, TAOK1, OXT, ZNF628, TNFRSF9, KIAA2012, KRT82, MTG1, IMPA1, COL3A1, CLEC5A, PPP1R7, IRAK1, TIRAP, GRIA3, IL13RA2, HCK, IL17C, TNFSF14, PRNP, PRRG2, CCL28, ISOC2, TMPRSS11E, RIPK2, ZSCAN5C, IL1B, TNFRSF4, RSPH1, IRF7, IL6, CHRM2, TNFRSF12A, NMI, HSF1, EEF1A2, GRID2, CCL26, TNFRSF21, SNAI2, DEFB106A, PTPRD, SLC10A7, TRIM58, BIRC5, SLC6A1, TMEM50B, IL4, C19orf85, TMPRSS4, FYN, CYP2D6, CNR1, COL4A2, IL17RC, ANXA13, C2, MT-ATP6, IFNA10, FABP4, CLEC9A, MAP4K2, PRKAG1, CDH13, TNFRSF11B, BRAF, RNF167, DEFB104A, LY96, COL5A3, TNFSF9, COL5A2, RSPH10B, NLRP14, ZNF581, IL18RAP, SERPINC1, SSC5D, IKBKG, LRRC63, PTPRH, DEFB119, LDLR, CD2BP2, FGF5, TICAM1, GCG, MAPK10, DEFB115, RDH13, CLEC12A, MMP28, MAP2K5, TNFSF12, MT-ND3, PMP22, MAP3K10, MAOA, IGIP, PF4, SIGLEC6, BDH2, DEFB107A, COL23A1, SBK3, MAP2K7, TNFSF4, LRFN1, PDCD1LG2, NLRP5, ERICH2, ACHE, FCER1A, CNR2, MADD, CCR8, COL7A1, GRID1, TAB2, VDAC2, TNFRSF19, ANKLE2, MAPKAPK5, AKAP8L, RSKR, CDKN2B, OLIG1, OSR1, IFRD1, CEACAM16, IL22, MAP4K3, MAP3K12, IRF2BPL, AR, SLC25A42, CFAP299, FOCAD, KDM3B, RBBP5, RPS6KL1, MAP2K1, ROPN1L, LRRC1, SHISA7, RPS6KA2, SLC12A4, MAP3K19, FKBP5, IL17F, MAP3K13, DEFB113, COL4A4, TAOK2, FAS, HTR2A, IFNLR1, TNFAIP6, CXCL10, OSMR, SON, STAT5A, RPS6KA3, DAW1, RNPS1, CCR10, COLQ, MYD88, CEACAM1, MYBPC1, IFITM10, CD34, COL14A1, DNAJC5B, DEFB136, CXCR6, MAP3K21, PRSS8, IL1A, MPL, RSRC2, STAT3, KIRREL3, TRAF3, GNB3, TBX19, DEFB128, FGF14, FASLG, SHISA9, MAPK15, UBE2S, ACAT1, JAG2, MPZL2, SPOUT1, DEFB109B, CXCR3, DEFB114, MYPOP, COL26A1, SYNGR1, ARMC7, TPH1, NIT2, COL9A1, KMT5C, PA2G4, CD160, MRPL10, TMEM238, NLRC3, MAP3K7, IL5, TNFSF13, TLR1, DEFB110, AGO1, RNFT2, MTAP, ADORA2A, NLRP2, NDST1, BLK, CCL25, IL18, MT-ND5, SLC17A8, JAK3, IL11, SETDB2-PHF11, COMT, MAP3K8, MACROD2, TIMM22, TNFRSF14, IL15RA, TMEM237, DSG3, NLRP12, DEFB121, IL17RD, MT-CO1, CACNB3, IL5RA, TP53, IFNGR1, RIPK1, HTR3B, FABP12, IL20RA, FAM149A, AMZ2, CD40LG, CLEC4E, ALK, TBATA, IFNA4, TMEM190, PRR9, ALX1, NLRP3, MIA, UCN2, DRD2, NR2E1, WDR24, HYCC2, TTN, GNAT2, CCL17, IL1R2, MAP3K7CL, SPAST, TRAF7, COL4A5, FCAR, BOC, CYP19A1, F11R, IL13, CCR2, NPEPPS, CRYGS, IL4R, ABCG1, IRF4, GDI1, CLDND2, RBFOX1, DONSON, DHX9, CLEC7A, AURKC, DLGAP2, PKD1L2, POLA1, CYB5D1, WBP2, TLR6, NLRP10, ZNF787, NLRP13, DPP4, A4GNT, SDC4, CXCL5, NGFR, TMPRSS6, IRAK4, IL25, ARPC1A, TMPRSS3, CCL13, GHRH, WDR62, STAT4, CCDC28B, AKT1, IL10RA, EPS8L1, ERBB4, IFNB1, PKD1L3, MTPN, KLF6, NPY1R, HTR1B, FAM3D, TOMM70, TMEM86B, IFNAR1, CCL16, PHF20L1, COL9A3, DNAJC28, STAT1, IFNA7, OMP, CXCR2, DBH, ZFAND1, YARS1, UQCR10, OSBPL7, AKAP8, CD40, ANXA5, TMPRSS11B, SRY, BMP1, JUN, IL2RG, MAP3K20, MAPK14, IL17B, MAPK3, TMEM38B, CD70, TLR5, TRAF4, CXCL14, IRF1, MPZL3, STAG3, TNFSF10, CCL20, MAPK4, LEAP2, NID1, GAS2L2, RFPL4A, HSBP1, TLR9, TLR10, PPARG, THPO, IFNGR2, CCL1, CXCL17, EPN1, IL17RA, NCBP3, CCL22, IL10RB, MEOX1, FBLIM1, NUSAP1, LYPD6, IFIH1, IRF5, COL11A1, ARHGAP39, TMEM150B, CHRND, DEFB126, MAPK11, CCL24, PVR, EIF2AK1, U2AF2, SLC18A2, TMPRSS15, CFAP157, SNED1, HK3, STING1, TLR4, MRPL13, LRRC7

Column: jkac138_table_s2.xlsx-Aggression-Gene_Symbol
Caption: the present study. Accessions for wolverine genes annotated in this manner are provided in **Supplementary Table 2**  Click here for additional data file
Genes (115): PPP1R1B, MME, FKBP5, OSMR, PKD1L2, OXTR, ARID1B, CRHR1, CHMP2B, LAMA2, DPP6, NR4A2, MFHAS1, CRHR2, PRNP, HTR2A, ROBO2, MBD5, DBH, OXT, TH, SLIT2, DNAJB5, SORCS1, PTGER1, SLC6A1, ADH1C, NOS3, UCN2, TNFRSF1A, CNTNAP2, BDNF, ADORA1, GDI1, AVPR1B, DRD4, PAWR, WDR62, GHRH, DLG2, SYN1, ECM1, CYP19A1, ACHE, DRD2, AVPR1A, MACROD2, DLGAP1, RIPK1, DLGAP2, ADORA2A, MAOA, MAPK15, NFKB1, CADM1, CHRM2, DYRK1A, FYN, SNAP25, GSK3A, MYRFL, PTPRD, TPH2, CACNB3, ESR2, HDAC4, CNR2, KIRREL3, TBX19, COMT, NOS1, STIP1, TNFRSF1B, KCNJ18, EHMT1, ESR1, SPAST, PKD1L3, BMP2, KIAA2012, HSF1, AKAP5, AVP, CRHBP, ERBB4, ABCG1, ALDH5A1, NPY1R, SERPINI1, CNR1, CYP2D6, NR2E1, SLC6A3, GRIA3, CDH13, SLC6A4, EEF1A2, RBFOX1, GAD2, ALK, FGF14, GRID2, EN2, MECP2, GRN, TPH1, TFAP2B, RIT1, PNOC, NR5A1, GRID1, HTR1B, AR, RGL1, LRRC7

Column: jkac138_table_s2.xlsx-Innate_Immunity-Gene_Symbol
Caption: the present study. Accessions for wolverine genes annotated in this manner are provided in **Supplementary Table 2**  Click here for additional data file
Genes (322): CLEC5A, IL13, NLRP12, MAP3K15, LTA, NGFR, MAPK14, FAS, TIRAP, TBK1, IFNB1, NLRP5, IRF5, CCL26, IRAK4, CCL18, MAP2K7, TAB2, IFRD1, DEFB105A, IL10RB, CLEC4G, MAPK10, MAPK12, CCL24, DEFB1, NLRP14, DEFB104A, TAOK2, CX3CL1, ZBP1, TLR9, TICAM1, IL2RG, IL18, IFNAR2, MAP3K4, MAP4K1, TNFRSF18, MAPK13, TLR10, TNFRSF13C, CCL25, MAP2K5, CLEC9A, MAP3K8, CCR7, CLEC1B, TNFSF4, CCL4, MAP4K3, TNFRSF17, IFNA1, FASLG, THPO, MAPK4, CXCR1, IFNA10, IRF7, IFNGR1, IL2RA, CCL21, DEFB114, IL17F, MAP3K13, MYD88, NLRP3, DEFB130A, IFNA4, MAP3K10, CCL27, MAP3K9, CLEC7A, CXCR5, TAOK1, TLR6, TNFRSF11B, TRAF4, CXCL5, IFNG, IL5RA, MAP3K6, IFNL2, IL25, TNFSF10, DEFB127, MAP3K19, IFNLR1, IFNE, TLR8, CCL5, DEFB109B, MAP3K5, MAP3K14, IL12B, CD40, NLRP2, IL17RA, IL13RA1, CCR8, IRF2BP2, CXCR4, CCL19, DEFB134, IL17C, LTBR, DEFB125, MAPKAP1, CXCL11, CCR5, STAT6, MAP2K3, TAB1, CCL13, MAVS, IL1B, IRAK1BP1, IL22, STAT1, DEFB123, TNFSF14, DEFB126, STING1, TLR4, TNFRSF21, TBKBP1, MAPK15, IL4R, CLEC4E, CD27, CXCL14, MAPKAPK3, CXCL10, IRF2BP1, IFNAR1, TRAF7, MPL, IL5, IL18RAP, MAP3K3, DHX36, PF4, CD209, IL22RA2, CLEC12A, IL6, TNFRSF1B, RIGI, MAP3K1, CCR4, MAPKBP1, CCR2, CCL1, NLRC3, MAP2K4, NOD1, TNFRSF11A, JAK3, MAP3K11, TAOK3, IL1A, TRAF2, IL17RD, CCR3, LTB, IRAK3, TLR2, STAT3, MAP2K2, CXCR3, CSF2RB, CCL17, IFNK, CCR1, DEFB103A, TNFSF15, IL17REL, IL2RB, TNFRSF14, CLEC4D, IRF2, TNFSF9, NLRX1, MAP3K20, TNFSF18, TNFRSF12A, CCL22, TLR7, CXCL12, CXCL8, CD40LG, CCR6, IL22RA1, IFNGR2, IL17RC, IFNA6, CXCR6, IFNA8, IRAK1, RIPK2, TRAF3, TRAF5, MAPK1, NLRP10, MAP4K4, MAPK7, IL17B, IL17A, IL10, IL1R1, IFNA5, RIPK1, IRF8, NLRP13, MAPK11, IRAK2, DEFB113, IL12A, CX3CR1, TNFRSF8, DEFB106A, CCR10, TNFRSF4, IL18R1, IFIH1, IL17RB, CD70, TNFSF13, NLRC5, IL11, STAT5A, MAP4K5, IFNA7, IRF3, IL12RB1, CCR9, DEFB121, STAT5B, IL17RE, CCL16, TLR1, IL6ST, STAT4, CXCL17, CXCL13, DEFB112, TNFSF12, MAP2K1, CXCL9, MAPKAPK5, DEFB107A, IRF2BPL, TAB3, NLRP6, TNFRSF19, MAPKAPK2, DEFB119, MAP3K7, JAK2, TNFAIP6, NOD2, DHX58, MAPK6, CXCR2, DEFB124, IRF1, TNFRSF1A, IL12RB2, DEFB110, MAPK8, IRF6, IFNA2, IRF9, MAP3K21, IFNL1, TNFRSF9, DEFB128, DEFB116, CCL3, IL10RA, IL4, IRF4, DEFB115, TYK2, TNFRSF25, TNFRSF13B, TLR5, IL17D, CXCL16, DHX9, MAPK3, MAP2K6, EDA2R, IL15, IL1R2, JAK1, MAP3K7CL, CLEC1A, DEFB108B, CCL28, DEFB136, IL15RA, DEFB131A, MAP3K12, IL6R, MAP3K2, TRAF6, TLR3, NLRP8, CCL20, MAP4K2, NLRP1, STAT2, TNF, OLR1, IL13RA2, MAPK9, TNFSF13B, UNC93B1, TNFSF8, TNFSF11, TRAF1

Column: jkac138_table_s2.xlsx-Pattern_Recognition_Receptors-Gene_Symbol
Caption: the present study. Accessions for wolverine genes annotated in this manner are provided in **Supplementary Table 2**  Click here for additional data file
Genes (43): CLEC1A, NLRP3, NLRP1, MAVS, TLR9, TLR3, NLRP6, NOD1, NLRP8, NLRX1, TLR5, DHX36, CLEC9A, CLEC12A, TLR6, CLEC4E, NOD2, CLEC5A, TLR10, CLEC4D, TLR7, TLR1, NLRP2, NLRP10, OLR1, NLRP14, ZBP1, TLR8, CD209, NLRP5, TLR4, TLR2, CLEC7A, CLEC4G, RIGI, DHX58, IFIH1, NLRP12, DHX9, NLRC5, NLRC3, CLEC1B, NLRP13

Column: jkac138_table_s2.xlsx-Adaptors_and_Signal_Transducers-Gene_Symbol
Caption: the present study. Accessions for wolverine genes annotated in this manner are provided in **Supplementary Table 2**  Click here for additional data file
Genes (19): STAT5B, TRAF4, STAT2, STAT1, STAT4, STAT5A, TRAF3, STING1, TRAF5, TRAF1, MYD88, TRAF2, STAT3, TRAF7, STAT6, TRAF6, TICAM1, TIRAP, UNC93B1

Column: jkac138_table_s2.xlsx-Janus_and_other_kinases-Gene_Symbol
Caption: the present study. Accessions for wolverine genes annotated in this manner are provided in **Supplementary Table 2**  Click here for additional data file
Genes (12): JAK1, IRAK4, IRAK1BP1, TYK2, JAK3, JAK2, TBK1, IRAK3, RIPK2, IRAK2, IRAK1, RIPK1

Column: jkac138_table_s2.xlsx-Interferon_Pathway-Gene_Symbol
Caption: the present study. Accessions for wolverine genes annotated in this manner are provided in **Supplementary Table 2**  Click here for additional data file
Genes (35): IFNA5, IFNA7, IFNLR1, IFNA4, IFNE, IFNB1, IRF1, IRF6, IRF2BP2, IRF2BPL, IRF3, IFRD1, IFNGR1, IFNL1, IFNA8, IFNA2, IRF7, IRF8, IRF2, IRF4, IFNGR2, IFNA10, IFNA1, IFNAR2, IRF5, IRF2BP1, LTA, IFNK, IRF9, IFNL2, IL10RB, MAVS, IFNG, IFNAR1, IFNA6

Column: jkac138_table_s2.xlsx-TNF_Pathway-Gene_Symbol
Caption: the present study. Accessions for wolverine genes annotated in this manner are provided in **Supplementary Table 2**  Click here for additional data file
Genes (48): FAS, TNFRSF18, TRAF6, TNFRSF25, TRAF1, TRAF4, TRAF2, TNFRSF9, TNFRSF11B, CD27, TNFRSF21, TNFRSF14, TRAF3, CD70, TRAF7, CD40, LTBR, TNFSF13, TNFSF4, TNFSF8, TNFSF13B, NGFR, TNFRSF1B, TNFAIP6, TNFSF15, TNFSF14, TRAF5, TNFSF18, TNFSF9, FASLG, TNFRSF4, LTB, TNFSF12, CD40LG, TNFSF10, TBKBP1, EDA2R, TNFRSF17, TNFRSF11A, TNF, TNFSF11, TNFRSF12A, LTA, TNFRSF8, TNFRSF1A, TNFRSF13C, TNFRSF13B, TNFRSF19

Column: jkac138_table_s2.xlsx-Inflammatory_Cykokines_and_Rece-Gene_Symbol
Caption: the present study. Accessions for wolverine genes annotated in this manner are provided in **Supplementary Table 2**  Click here for additional data file
Genes (48): IL5RA, IL13RA2, THPO, IL17REL, IL11, IL4R, IL17C, IL22RA2, IL18, IL18RAP, IL1R1, IL6ST, IL12B, IL2RB, IL17RC, IL22RA1, IL17D, IL17A, IL13RA1, IL12A, IL5, IL17RE, IL15, IL17F, IL1B, IL2RG, IL17RA, IL12RB2, IL25, IL6R, IL22, IL4, IL17RD, IL10RA, IL2RA, IL13, IL1A, CSF2RB, IL18R1, IL15RA, IL12RB1, IL10RB, IL1R2, IL6, IL17RB, IL17B, IL10, MPL

Column: jkac138_table_s2.xlsx-Chemokines_and_Receptors-Gene_Symbol
Caption: the present study. Accessions for wolverine genes annotated in this manner are provided in **Supplementary Table 2**  Click here for additional data file
Genes (46): CCL16, CCL27, CCR3, PF4, CCR5, CCR1, CXCL17, CXCL14, CXCR2, CCL22, CXCL11, CXCL13, CXCL9, CXCR6, CCL18, CCL21, CCL19, CXCR3, CXCL16, CCL26, CXCR5, CCR6, CX3CR1, CXCR4, CXCL8, CCR4, CCL13, CCL28, CCL25, CCL24, CCR8, CCL20, CCL5, CX3CL1, CXCL5, CCR2, CCL17, CCR9, CCR7, CXCL12, CCL3, CCR10, CXCR1, CCL1, CCL4, CXCL10

Column: jkac138_table_s2.xlsx-MAP_Kinases-Gene_Symbol
Caption: the present study. Accessions for wolverine genes annotated in this manner are provided in **Supplementary Table 2**  Click here for additional data file
Genes (55): TAB1, MAP3K2, MAP2K6, MAP4K4, MAP3K19, MAP3K11, MAPK12, MAP3K12, MAPK9, MAP3K5, MAP2K2, MAP3K7, MAPK1, MAP2K1, MAP3K15, TAB3, MAP2K5, MAP4K2, TAOK1, MAP3K3, MAP3K7CL, MAPK10, MAPK4, MAPK15, TAB2, MAPKAPK3, MAPK11, MAP3K13, MAP3K9, MAP3K14, MAPK3, MAPK8, MAP2K7, MAPKAPK2, TAOK2, MAP3K6, MAPKBP1, MAP3K20, MAP2K3, MAP4K3, MAPK13, MAP4K5, MAP2K4, MAP3K8, MAPK14, TAOK3, MAPK7, MAP3K1, MAP4K1, MAPKAP1, MAP3K21, MAPK6, MAP3K10, MAPKAPK5, MAP3K4

Column: jkac138_table_s2.xlsx-Beta_Defensins-Gene_Symbol
Caption: the present study. Accessions for wolverine genes annotated in this manner are provided in **Supplementary Table 2**  Click here for additional data file
Genes (26): DEFB124, DEFB125, DEFB109B, DEFB105A, DEFB107A, DEFB116, DEFB104A, DEFB106A, DEFB110, DEFB136, DEFB112, DEFB127, DEFB126, DEFB119, DEFB103A, DEFB108B, DEFB130A, DEFB128, DEFB113, DEFB115, DEFB1, DEFB134, DEFB114, DEFB123, DEFB121, DEFB131A

Column: jkac138_table_s2.xlsx-BUSCO_Fragmented_or_Missing-Gene_Symbol
Caption: the present study. Accessions for wolverine genes annotated in this manner are provided in **Supplementary Table 2**  Click here for additional data file
Genes (284): RNPS1, BDH2, SPOP, COL4A2, AKT1, ZNF410, MMP28, MLANA, RNF44, MTG1, SPOUT1, COL4A3, PAK4, GPC5, ARPC1A, TLL2, PRKD2, ALX1, APOH, FAM3A, NCBP3, AKT2, MEOX1, BIRC5, YARS1, LDB2, SLC12A4, ATP2C2, SARNP, WASF3, MTURN, TMEM38B, DNAJC5B, CYB5D1, FEZF1, HAUS7, ERICH2, COL4A5, CAMKMT, TMEM237, TMPRSS11D, SLC17A8, IGSF8, MIA, GYS1, KRT82, CCDC17, AP3M1, WBP2, MIF4GD, ANXA5, TRNAU1AP, CRLS1, SETDB2-PHF11, SLC25A42, THEM6, LDLR, TPH1, CDIPT, DSN1, C2, RSPH10B, ARMC7, PRKAG1, LRIG3, FNTA, BMP1, AGO1, RNF157, ZC3H18, KRT75, WSB2, PRR9, DAW1, RPP30, TRPC7, HYCC2, BCL7A, PRRG2, APBB3, COL7A1, TMEM82, MYPOP, MAF1, SLC35A3, LRIG2, COL9A1, INTS3, LRIG1, SLC7A9, UQCR10, PDCD2L, HAS3, COL4A1, KLF6, SLC7A6, RECQL4, AMHR2, CCDC24, PMP22, WDR24, MPZL3, POGLUT3, PLA2G2F, ANKLE2, RNFT2, DSG3, CPB2, CCDC183, UNC50, PSEN2, GKAP1, COL4A4, NRBP2, FCER1A, EGFL8, SCAF1, ARSB, EXT1, AGO2, ZNF512B, TRIM58, CHRNB1, BRS3, NDST1, PPP1R7, EXOC4, FBXO11, NIT2, SIN3B, ST6GALNAC2, OAZ3, PYROXD2, BLK, POU2AF1, LRRC1, LYPD6, PPARG, MRPL10, PXMP4, SRSF7, MTA3, ATP5F1B, COL17A1, A4GNT, WASHC3, FBLIM1, ADORA1, COL11A1, TIMM22, NID1, TREM2, GNB3, EDNRB, ADGRG3, FAM149A, EDEM2, TMPRSS11F, KCNMB2, JAG2, CCDC62, GAS2L2, SDC4, IL20RA, TM9SF3, BOC, KYAT1, ZDHHC12, NPEPPS, PEG10, EIF2AK1, METTL2A, MGP, OMP, PLEKHN1, GPR39, CD2BP2, SYNGR1, HK3, TRPS1, HCLS1, POLR2G, COL4A6, VPS4B, CHRND, COL9A3, CCDC28B, SHISA9, SERPINC1, LANCL3, HTR3B, CPSF7, PHF20L1, EIF3G, CLN6, F11R, ELK4, OSR1, SRSF3, LEAP2, CEACAM16, TM4SF19, MPZL2, HAUS4, COL5A2, TNFRSF4, SNED1, MYMK, CDK16, COL23A1, COL9A2, COL5A3, ROPN1L, RAD51, NLRX1, COL16A1, AKAP8L, ALG9, PRSS8, MFSD1, COL14A1, RSPH1, FAT3, WDSUB1, ACAT1, RSRC2, ENKD1, COLEC11, DIRAS1, FGF5, SYT2, ZDHHC21, RBBP5, NLRC3, P4HTM, TBATA, TXNDC12, IMMP2L, ATP9B, GNAT2, SLC18A2, CLDND2, CDC42BPG, CDH13, SNAI2, GFRA3, BCL7B, TAOK3, ERLIN1, GRIA2, DCDC2B, ARHGAP39, ZFAND4, EXO1, CFAP157, ALKBH6, COL3A1, ANXA13, BOK, CRYGS, MYBPC1, TXN2, TAB1, CADM1, EEF1AKMT3, OPTN, PDSS1, COLQ, SRC, MMP7, MTPN, KIAA1614, OSR2, TMEM255B, DAXX, B4GALT5, PA2G4, CNNM3, OSBPL7, PDCD1LG2, OTUB2, LRRC52, CKMT2, RSKR

Column: jkac138_table_s2.xlsx-mitochondrial-Gene_Symbol
Caption: the present study. Accessions for wolverine genes annotated in this manner are provided in **Supplementary Table 2**  Click here for additional data file
Genes (13): MT-ND4, MT-CO3, MT-ATP6, MT-ND2, MT-ND5, MT-ND3, MT-ND4L, MT-ND6, MT-CYB, MT-ATP8, MT-CO1, MT-CO2, MT-ND1
